Paper: PMC6811538
Source: Rummagene, which extracts columns of genes from supplementary tables. Genes are given as human symbols even where the study used another organism, and not in the table's order.

Column: 41598_2019_50720_MOESM2_ESM.xls-Supplementary_Table_S1A-Target
Caption: average for each drug than using the whole genome (Fig. 1b and Supplementary Table **S1A**)  Supplementary Table S1
Genes (66): CDK7 CASP3 TEK FLT3 AURKB BRAF ATM CLK2 KIF11 MAPK9 RIPK2 MDM4 PIK3CD NR1H3 PARP1 PRKAA1 RAF1 TOP1 KDR MAPK1 ERBB2 IKBKB MET CSF1R EPHB4 MAP3K7 CDK4 JAK2 SIRT1 JAK3 MAP2K1 KIT EGLN1 EDNRA NTRK1 EGFR TGFBR1 NFKB1 ATP2A2 MTOR SMAD7 PLK1 PIK3CB MAP3K8 PTPN11 SYK SMO GSK3A HDAC6 DHX9 XIAP AKT1 RPS6KB1 DOT1L TNKS BIRC5 PIK3CG PLK3 IGF1R PRKCI MAPK14 PDPK1 ITK FDPS PRKCB LCK
